Paper: PMC4049184
Gene lists read by software from the paper's tables and supplementary files (Rummagene). Names were converted to human gene symbols, whatever the organism studied; row order is not kept.

Column: NIHMS546960-supplement-1.pdf-0-Gene
Caption: characteristic human embryonic stem cell (hESC) morphology were isolated around 45 days after transduction (**Supplementary Fig 1a**)
Genes (22): ACTB, CD200, COL7A1, DKK3, FZD2, ITGA6, ITGB4, KRT14, KRT18, KRT19, KRT5, KRT7, KRT8, LAMB3, LEF1, LGR5, LGR6, LHX2, LPL, NANOG, PPARA, TCF4
